Paper: PMC12221971
Source: Rummagene, which extracts columns of genes from supplementary tables. Genes are given as human symbols even where the study used another organism, and not in the table's order.

Column: 41586_2025_8992_MOESM3_ESM.xlsx-DMRs_putative_imprints-nearest_gene_name
Genes (24): APOD AUH BRINP1 CACNA1H CNN2 DERL2 DGKD DHRS13 DPYS GAK GALNT18 KCNJ15 MRPL40 MRPS9 PARVG PHF14 PPFIA4 PREX1 RNF38 RWDD2A SNX20 SULT4A1 ZBED4 ZNF326
